Paper: PMC11831770
Gene lists read by software from the paper's tables and supplementary files (Rummagene). Names were converted to human gene symbols, whatever the organism studied; row order is not kept.

Column: 13148_2025_Article_1819.nxml-Table_2-Gene_symbol
Genes (9): MRPL45 MUTYH ESRRA CPD INPP5A SEC23IP ZNF689 ATP5F1A DIP2C
